Paper: PMC10957129
Gene lists read by software from the paper's tables and supplementary files (Rummagene). Names were converted to human gene symbols, whatever the organism studied; row order is not kept.

Column: glad266_suppl_supplementary_figures_s1-s2_tables_s1-s10.docx-1-Gene_Name
Genes (24): KAT8 SLC24A4 MEIOSIN ADAM10 SCIMP ADAMTS4 ECHDC3 INPP5D PILRA CR1 APH1B CLNK ABCA7 MS4A6A SORL1 CD2AP DSG2 HLA-DRB1 NECTIN2 ALPK2 CASS4 CLU CD33 PICALM
